Gene lists read by software from the paper's tables and supplementary files (Rummagene). Names were converted to human gene symbols, whatever the organism studied; row order is not kept.

Genes (14): ADRA2A, AKT2, BLM, CAV1, CIDEC, LIPE, LMNA, PCYT1A, PIK3R1, PLIN1, POLD1, PSMB8, WRN, ZMPSTE24
Column: dmso-13-1531.nxml--Gene

Paper: PMC7224169
